Paper: PMC2803349
Source: Rummagene, which extracts columns of genes from supplementary tables. Genes are given as human symbols even where the study used another organism, and not in the table's order.

Column: v1.xml-Table_1-1st_target
Genes (11): AGTR1, BCL2, EPHA3, HMGCR, NOS3, PTEN, SELE, SLC45A3, SPRED1, VCAM1, ZBTB10
